Paper: PMC8188823
Gene lists read by software from the paper's tables and supplementary files (Rummagene). Names were converted to human gene symbols, whatever the organism studied; row order is not kept.

Column: v1.xml-TABLE_5-Gene
Genes (9): ALG13, DNM1, GABRA1, GRIN1, KCNQ2, KCNT1, SCN2A, SCN8A, STXBP1
